Paper: PMC5663603
Gene lists read by software from the paper's tables and supplementary files (Rummagene). Names were converted to human gene symbols, whatever the organism studied; row order is not kept.

Column: oncotarget-08-84373-s004.xls-S5-Supplementary_Table_5_Putative_pathogenic_variants_identified_in_mtDNA_protein_coding_region_in_HCC_samples; oncotarget-08-84373.nxml--Region_gene
Caption: tissues only. A higher ratio of transition to transversion (ts/tv), consistent with previous reports [**2**]  Somatic variants in HCC samplesControl regionMT-TF12S rRNA16S rRNAMT-ND1MT-ND2MT-TNMT-CO1MT-ATP8MT-ATP6MT-CO3MT-ND3MT-ND4LMT-ND4MT-TS2MT-ND5MT-CYBMT-TP
Genes (11): MT-ND5 MT-ND1 MT-CYB MT-ND2 MT-ATP6 MT-CO1 MT-ND3 MT-ATP8 MT-ND4 MT-CO3 MT-ND4L
